Gene lists read by software from the paper's tables and supplementary files (Rummagene). Names were converted to human gene symbols, whatever the organism studied; row order is not kept.

Genes (147): RNASEH2B, CRADD, ARHGAP11A, SMC4, ZIC2, FAM78A, PBX3, MAP3K1, HMX2, ZC3HAV1, H2BC12, PROK2, HOXA11, CNST, IKZF1, SATB2, GPR27, ZCCHC2, ELF1, TAPT1, HOXA13, IRF2BP2, EGLN1, TNPO1, CDKN2C, TBC1D5, CDC50A, BAZ2B, FCHO2, BHLHE22, ZNF521, MYB, EFNA5, PIWIL4, NIPBL, PTMA, NRIP1, DACH1, TNS3, H4C9, ARID1B, FAF1, SKIDA1, MBP, RCC1, SATB1, GLCCI1, EMB, CNOT6L, NDUFC1, TIFA, RNF220, PTPRJ, CPEB2, STXBP5, CHRFAM7A, CDKN1B, GRK2, BCOR, ZC3H12C, HOXA10, C3orf80, HOXA3, ZEB2, SOBP, COMMD3-BMI1, TFAP2A, BCL11A, DOCK8, MEIS2, EEF1A1, ADGRL3, IGF2BP2, ZNF516, C6orf120, FOXD4, REEP3, MIER1, THSD7A, HOXA7, SAP30, BARX1, HNRNPU, TCF12, DLX5, ZMYND11, DRC8, MEIS1, ZBTB35, ANXA2R, GFI1, KCNN2, CKS2, OAZ1, CDK13, EIF4E3, FUT4, HMGA2, DNAJC1, ARHGAP11B, PTGES3, WEE1, RREB1, MLLT10, TRA2B, FOXP2, TWF1, PHF10, CGAS, GNAQ, WNK1, HOXA9, MSL2, HMMR, ASF1A, JMJD1C, HNRNPF, UNCX, RSRC1, PARP8, SENP6, PHIP, SP9, NAALADL2, ANO6, PAN3, NR2F1, BCL2L11, SOCS2, TNRC18, ARID2, SCAF11, HIPK3, LRR1, FLT3, ANP32A, ZBTB33, FOXP1, ZNF280D, BMI1, ZFP36L2, ANKRD18B, SHOX2, HMX3, WDR27, TMEM117, CDK6
Column: 41375_2021_1146_MOESM2_ESM.xlsx-genelists-MOLM13_ChIP_Menin_VTP_Dn_150_Krivstov_et_Al
Caption: and Krivtsov et al. [35] (“MOLM13_ChIP_Menin_VTP_Dn_150” and “MOLM13_ChIP_DOT1L_VTP_Dn_150” in Supplementary Table S5) (Supplementary Table **S1**)  Supplementary table 1 revised

Genes (144): HMGA2, WNK1, SATB2, ZNF280D, FOXD1, THSD7A, HECTD1, FSTL3, DLX6, CDK6, TBC1D5, REEP3, BAG2, ZNG1E, JMJD1C, PBX3, RNF220, DLX5, ZNF341, SP9, SOBP, MXRA8, ELF1, TAPT1, SYNPO2, EIF4E3, CHRFAM7A, ZBTB6, NR2F1, ZNF516, KANSL1L, KCNN2, DOCK8, FOXP1, TLE4, FAF1, ZBTB33, PYGL, DYNLT2, ANO6, HOXA7, CPEB2, WDR27, SKIDA1, MEIS1, ANTKMT, HOXA3, CDKN2C, RECQL4, MYC, KAT6A, ZNF521, ARHGAP11B, MRPL1, C8orf82, PHIP, SOCS2, FOXP2, DDIT4, SATB1, RSRC1, DNAAF2, EFNA5, CNOT6L, ZNG1B, GAB2, IGF2BP3, NCAM1, GTF3C2, EGLN1, TNPO1, MIER1, CEPT1, EMB, SPRTN, C6orf120, NRIP1, HAGHL, NBPF11, FNIP1, TARS3, L1CAM, SHMT2, SCAF11, ACP4, SAMD11, SLC33A2, LRRC24, CBX8, SPATC1L, KCMF1, RREB1, ARID1B, FBXL17, MEIS2, ZNG1F, SENP6, CDK13, GPR27, BCL2, SHOX2, ASF1A, LRRC14, PARP8, ANKRD18B, TSPAN3, BMI1, CRADD, NIPBL, DACH1, PSMC2, SYDE2, HOXA6, GNAQ, PROK2, BAZ2B, TCF12, PSAT1, FLT3, STXBP5, XBP1, CNST, FOXD4L1, RC3H2, MLLT10, ADGRL3, TRAF7, ADAM10, AKT3, VPS54, ZNRF2, AGO3, PHF10, ARID2, FOXD4, IARS1, NCAM2, SLC7A5, USP31, AVPR2, DNAJC1, TAX1BP1, IGF2BP2, ARHGAP11A
Column: 41375_2021_1146_MOESM2_ESM.xlsx-genelists-MOLM13_ChIP_DOT1L_VTP_Dn_150_Krivstov_et_Al
Caption: and Krivtsov et al. [35] (“MOLM13_ChIP_Menin_VTP_Dn_150” and “MOLM13_ChIP_DOT1L_VTP_Dn_150” in Supplementary Table S5) (Supplementary Table **S1**)  Supplementary table 1 revised

Paper: PMC8102197
